Paper: PMC11938659 (part 5 of 7)
Gene lists read by software from the paper's tables and supplementary files (Rummagene). Names were converted to human gene symbols, whatever the organism studied; row order is not kept.

Column: 12864_2025_11415_MOESM11_ESM.xlsx-NOMO-1_comparisons-Increasing_in_NOMO-1_rel_THP-1; 12864_2025_11415_MOESM11_ESM.xlsx-THP-1_comparisons-Decreasing_in_THP-1_rel_NOMO-1
Genes (1907): YPEL3, TCN2, GLB1L, KIF13A, PTPN20, LNX1, MYLIP, PGM1, IL16, SEPTIN1, LPAR3, DENND11, NTM, ADAMTSL5, SLC66A3, PAPSS1, FFAR2, CARMIL2, HOXA2, DCHS2, ACAT2, CADM1, EBI3, MARVELD2, CEACAM1, HAL, SAMD11, FAM13A, EPHA1, APOL3, UNC5CL, SH2D3A, ANKEF1, DEFA6, SMIM33, SQLE, ABHD11, TNFRSF8, SNTB1, IL1A, PCLO, COPS3, DPEP2, IGSF10, MPP7, CYB5R2, TNXB, PAK1, CRYBG1, RHOF, IFI30, RAB34, RAP1GAP2, CLEC12A, CBLN1, PIK3IP1, AURKB, ANKRD22, ZNF608, LMO1, ARAP3, CCDC127, GARIN1A, MED10, SNN, KIRREL2, NAA38, FCRLB, SMIM5, SYNE1, MRPS18B, HOXA6, ERICH2, TKT, RAB42, ASGR1, CEMIP, SLAMF7, SAMD12, CST7, AIM2, CLEC9A, TFAP2A, ACSF2, SPP1, LIMD2, NPR2, RPS6KA5, LFNG, ZSCAN16, TMEM71, FLOT1, AFAP1L2, HNF4A, SCARA5, MFAP4, CASTOR2, S100B, SYT17, CREB3, TCF7L2, ZNF660, SMIM1, PLXND1, MSANTD1, SMIM14, BAIAP2L1, SELENOP, RFLNB, TGM2, SHROOM3, BDH1, RBM44, P2RY13, BAMBI, PIK3R5, ADRA2C, SAGE1, LPIN1, FGD4, ZG16B, MAOA, HLA-DRB5, SCD, DCHS1, CKAP4, HLA-DQA1, SELL, TESC, TOX, EFNA3, C1QB, HOXC4, TRIB2, C16orf96, DEFA4, ADGRE3, HAPLN3, APBA2, ADARB1, KIF16B, CFAP57, ATP6V0D2, RBBP9, SERPINB10, SLC2A3, GPR158, FXYD6, SCART1, FBXL13, LILRB2, TNK2, CD52, CES1, SLC12A7, HSPA12A, SNX15, JUP, CD53, MST1R, FSD1, EPB41L3, ANKRD55, CIMIP5, FOSL2, PLA2G4F, HCAR2, ANGPT4, MRPL51, HOXB13, LRRC61, NSG1, PLPP3, CPAMD8, PAQR7, SHLD1, ODAD1, UPK3B, CEL, PITPNM2, PDE3A, TSNARE1, BCO2, OFD1, TRAPPC1, CHST4, PTGER2, KCNE5, MBOAT7, DHX32, HLA-DOA, KPNA7, MFAP2, AGR2, TRAPPC9, NPPC, ETNK2, MFNG, BMX, AUTS2, SLC10A2, APOBEC3A, SYT11, CABYR, FAAH, SIGLEC7, LRRC52, CD28, OCLN, ASRGL1, ACY3, FKBP4, STK33, ZNF714, NIPA1, TPSD1, PID1, SMPD3, SMG6, TDRD9, TNFRSF10C, GOT1, ADAM19, BDNF, ZP3, PPP1R13B, XDH, TC2N, PLXDC1, CLU, IL12A, CCDC68, BLVRB, SGPP1, STYXL1, VCAN, CCL3L1, BNIP3L, TMEM120A, AREG, CACNA1I, DLX2, YPEL4, TIGD4, NCOA4, CA8, SBF2, PTPRH, CLMN, NFE2, TSLP, MEGF9, IGF1R, BAZ1B, ACP3, PLEKHF2, RGS1, CBR1, HOMER2, AMN, RAB37, RPP21, WASF3, MFSD6L, SLC22A1, C1orf162, RPL39L, FZD2, RCC1L, AOAH, PM20D1, PRSS21, LRRTM2, CT45A1, DRICH1, GNB1L, FAM20A, DPEP3, TNNI2, FUNDC1, ZBTB7C, DLG3, KCNIP1, DMD, ERG28, L3MBTL4, FCN1, ELP5, MT1F, ITPRIPL1, ASIC2, ICAM3, TJP3, ARID5B, CCL25, TAPBPL, KLRF1, HBEGF, LRRC46, TNFRSF10A, UPK3A, TNFSF9, SORT1, CARD11, COLQ, RBM48, CCDC88C, AKAP3, TIMD4, TMEM132B, WDR17, HLA-DPA1, TIAM1, TBC1D1, IDH3B, SH3TC1, HOXA5, PRKG2, AEBP1, SLC6A12, CD14, PENK, PPT2, OR4C6, EMC6, NRROS, DNAJC28, VIL1, NKG7, NOG, PPP1R18, MTSS1, MELTF, KDM1B, RAD52, ACTR3C, AOC3, UPB1, PDE1B, SPAG7, RAP2A, CD101, ABI3, FGF19, HIVEP1, TNFRSF1B, MAP3K9, LRRC75A, IRAK2, NIPSNAP3B, METTL9, VWA1, SLC4A5, CC2D2A, IL17B, DNHD1, PCDHGB2, DLEU7, CHCHD7, RAB7B, KSR2, ICAM1, CASP6, RNF208, CELSR3, CALD1, EHD2, KRT86, GZMA, AFDN, FAM110A, CACHD1, GPR65, ABCB11, MPL, GPRIN3, FGD6, TLR1, CHRNA6, DSP, GLYATL1, RGS20, GNG2, GSTP1, FGFR3, CD22, DEFB1, PEPD, HK2, AKR1C1, CAPN12, SLC16A6, C6orf136, GATB, MACROD1, MYRF, GMDS, YPEL1, CRYZ, GRIK1, MRPL36, ORM1, GJB6, SMOX, HLA-B, JPH4, GABRA4, OR52K1, ADAMTS5, ANKFN1, TRIM9, CCDC146, NRG4, DERA, BACH2, TMEM156, EPHA10, SEM1, EHD3, KDM6A, OR5B21, ATP2B2, SH3BP4, HDGFL3, IGSF6, FYTTD1, ITFG2, TUBB2A, TLE6, LDHD, CYTIP, BEND5, EMILIN1, FPR1, SARM1, TNFRSF9, SREBF1, MAS1, IL4I1, F13A1, GASK1B, ABLIM1, FGR, CRADD, B9D1, MCAM, FBXO17, TMX4, NHERF1, SARDH, SNED1, DHRS1, GPC4, ART3, SLFN5, CLEC4M, ARMCX2, TRIM71, FBLN5, KIAA0513, P2RX5, CD109, RASSF2, STAMBPL1, ASB2, CRYL1, CD48, CHIT1, STEAP4, PRLR, MAP3K10, SPINT2, APLF, ZNF232, ERP27, FNBP1, NR4A1, LHPP, STAB1, SAT2, GTF2IRD2, COL24A1, HLA-DQB2, PSMF1, LSP1, NFAM1, NKX3-1, ORAI2, TNFRSF10D, CAMK2G, SEMA3C, PLP2, PARM1, DLX6, BLOC1S5, CDK6, HTRA4, HCAR3, ADAM28, CEACAM6, SLC2A8, PLAAT4, POR, CLDN9, CBLB, NT5M, ATP13A4, PSMA8, EMP1, ADAM8, SYCP3, FUT6, NAV1, HRH2, SERINC2, RETN, NOTUM, RNASE3, LRRC37B, EPCIP, ZNF483, C6orf52, PRDX5, IGF2BP1, RUFY4, SPRED1, KIAA1755, FGL2, FCSK, ATP1A3, OMG, SEPTIN6, SIRPG, MAPK10, IDI1, C19orf38, CPD, RALGPS1, ZNF831, FCGBP, RAB11FIP4, RAB3D, MXD1, ADPRHL1, FBP1, FUCA1, ANGPT1, COLEC12, BDKRB2, MPZL1, CHRNE, MSLN, C1orf115, GPR82, HDX, RND1, MMP9, FLT3, STX10, C11orf21, ITGAD, TFR2, HAVCR2, MYH3, SLC26A8, SPON2, PCBP3, NOS1, SLC2A10, SUB1, DHCR7, HOXA3, HACD1, ANTXR2, BIRC7, PXYLP1, MPO, CAPN3, KREMEN2, S100P, TP53INP2, KCNA3, SH3KBP1, IQSEC3, ESPNL, LAT2, AZIN2, DTX2, KIAA1671, TNFRSF13C, SYNE2, LMBR1L, ENTPD1, FAM135B, BORCS5, CLNK, CR1, KCNC4, MDH1B, CLCF1, CTC1, SMAGP, RAPH1, RETREG1, KBTBD11, SCO1, PLAG1, CD300LB, LRP1, SORCS2, EIF5A, ST20-MTHFS, LKAAEAR1, DYNC1I1, HINT2, FGF9, SHISA2, REM2, TBL2, DCP1B, MDH2, SNCA, OXCT1, MAP3K12, GTPBP10, SPAG16, NPIPB6, RAB24, EML6, STX1B, ARHGDIB, GABRB1, TBC1D10C, MRPL33, FLACC1, NUAK2, STAC2, RNF112, DDR1, PRDM11, GALNT3, GRIN2B, ADGRL2, CACNA1C, TMEM92, LILRB5, P2RY10, ADGRE1, TP53RK, FKBP11, VSTM1, PIGL, CNR2, TMC4, ZNF395, FOXC1, SYCE2, SMPDL3B, PIK3R6, CD163, SPINK2, P2RX1, TGFA, NFIA, TAL2, MCF2L, CHMP4C, TNFRSF12A, SLC22A13, IL31RA, RHCE, RASGRP3, SMAD1, SERPINB9, PFKM, ABTB3, FYB1, FIGNL2, MSR1, MPEG1, SIRPA, LPXN, HSBP1L1, GPM6B, ZNF219, CYFIP2, RAVER2, VARS2, OLR1, GPRASP2, RGCC, MYO1D, MEIG1, LRRTM4, ADORA2A, AK8, FN1, FBLN2, TMEM175, ATXN1, DBP, FAHD1, SLC35F1, DLX5, DOCK9, IL18R1, HOXA4, SLC1A1, PROK2, CADM4, INPP5K, SLA, GRAP2, BIRC3, ACAP1, ACBD7, EEFSEC, SLC47A2, GADD45B, RNFT2, F12, NRM, SLC22A4, XYLT1, SCML1, LILRA1, PTPN6, LYZ, CHRDL1, BEX2, CLDN1, BEX1, GZMH, KLF4, FANK1, TLNRD1, SMPDL3A, TMEM150A, KCTD15, DLGAP1, SPRY4, VSIG10L, CD300E, P3H2, KRT31, MTMR12, LGALS9B, MPZL2, KCNE1, SRMS, CCRL2, GNPTAB, PADI2, TMEM65, NR2F2, BASP1, NOXA1, CLSTN3, RAB43, RIPOR2, JAK3, VNN2, GLB1L2, PHETA1, MTRR, RBP4, CYP2R1, HLA-A, EFCAB13, GPS2, SYCE1L, TTC22, MIS12, RIN3, SLFN13, ITGAE, GDPD3, TUNAR, NHSL2, FHOD3, PCNX1, GDA, MMEL1, RASSF6, C17orf107, HP, PRICKLE2, AMY2B, PIGR, PTPN13, N4BP3, TFAP2C, SNRPB2, SHOX, EPB41L4B, SLC52A1, AP5S1, SSC4D, PHLDA1, AVPI1, ZFP57, SLC7A8, ABCC2, CDCP1, SLC40A1, GLT1D1, MERTK, ATPAF2, APBB3, LPCAT3, THNSL1, CLCN1, C1QA, FOXO6, EXPH5, PLAAT1, FLNB, TET2, GNGT2, NUDT8, CCDC141, SPINT1, STARD10, JADE3, GABBR1, HSD17B8, WNT10B, RASL11A, MARCHF1, CCDC182, KHDRBS3, NR6A1, APCDD1, WFDC2, GARRE1, TFCP2L1, FAM131A, KBTBD12, ZNF37A, RPGRIP1, TMEM52, MAFF, PPP1R26, RARG, SNX22, SNX21, CRLF3, PIM1, EPHB3, SLC30A4, RBM47, PLEKHA5, CCDC3, NCAM1, CFP, DMC1, MEIS1, ARL5C, DDO, ST8SIA4, PELI3, IFNLR1, SYT6, GALM, FMNL1, RP1L1, PCSK4, GGT7, CD86, RASD2, PPARGC1A, S1PR3, C10orf143, PRR36, CYRIA, GPR20, ERMN, POU3F1, TSPAN13, CCL2, VWA2, ADCY2, ADORA1, HVCN1, ANO8, ITGAM, MORN3, GLDN, FAR2, XKR7, MACC1, GPAT2, PEX5, PSD, LRG1, GPR132, BPI, PWP2, CORO2A, FAM163A, FADS2, RAB27B, ST6GAL1, TAS2R60, HLA-DPB1, BCL3, FKBP1A, MYBPHL, FAM186B, SUCNR1, JARID2, CFAP99, MEP1A, CDHR2, MB21D2, ANXA2R, NPIPB15, DLGAP3, GCA, SLC47A1, ANO9, HID1, OGDHL, ABCA13, BTN3A2, GOLGA7B, SYNGR1, PRNP, CD72, STMN3, CD69, PLAC8, LTK, SLC16A14, DYSF, CLEC2A, SYTL1, DAP, TLE2, NDST1, TAMALIN, GAS2, THEM4, EEF1E1, IGF2BP3, NME8, TRIO, GCAT, ST18, NUP62CL, MFSD6, SERPINE2, ORM2, CERS4, SMIM24, RTN1, GPR162, CLEC7A, ZCWPW1, MTHFS, HLA-E, CCDC28B, LSS, IVL, MGAM, HOPX, S100A9, CR1L, FUZ, TSPAN2, IRAG2, STON1, LYG1, TXK, IRF6, ZNRF1, CD79A, PLBD1, OLIG2, AP3B2, KL, LGALS9C, IGF1, TNNC2, PLA2G6, RGMB, CLEC4F, ZNF311, ANXA8L1, BACE2, ADM, GPR19, PLIN4, COL25A1, FCGR2C, FABP7, MAP2K3, H4C11, EPCAM, ATP2A3, CHCHD6, NLRC3, HHLA2, GADD45G, CYP51A1, STKLD1, TTYH2, IL18RAP, FRK, BPHL, EPOR, EPX, NCOA3, HSH2D, MBNL2, XKR5, KIF5A, SWSAP1, PCOLCE, PLAUR, IGSF3, ABLIM3, TYW1B, TINAGL1, MYH16, MAP4K2, GPR141, HK3, PALM, FPR2, ARL6IP5, SYTL3, MCTP1, CPSF4L, ST8SIA6, PKNOX2, FLNA, ADD3, MGLL, MCF2L2, HLA-DRA, EVI2B, ALDH3A1, TAMM41, STAT5A, MYL11, FTCDNL1, CEP72, BAIAP2L2, STOX2, TNFSF13B, IL1RAPL2, NGEF, MORN4, FJX1, GALE, TSPAN32, KCNMA1, GPX3, RFC2, TMEM38A, SELPLG, RASGRP4, SNRNP48, ELOVL3, GPRC5C, KIF26B, DNMBP, CXCL16, AXIN2, ATG16L2, ARHGEF3, GJB2, PKD1L1, ABCC5, ASAP3, EIF4E3, TNR, FXYD5, S100A8, SIGLEC9, CRISPLD2, TMEM52B, OSBPL11, SNX25, RASGRF2, CDK18, RAP1GAP, NFATC1, GNG7, GLTP, THEM6, GCNT2, JAML, TVP23C, EMP3, GRIK5, ZDBF2, PLXNA2, MT1X, TCEA3, MXRA8, MAGED1, H3C6, PPP1R16B, DDIT4, GTF2IRD2B, MAPK8IP2, MATK, SH2D1A, KIAA1217, CD200R1, GRAMD1C, AMZ2, RNASE1, LRATD2, EBF1, MAP7, C1QL4, KANK4, LZTS3, TMEM220, ADGRG3, PLA2G7, STEAP1, FAS, CYS1, USP44, C5AR1, TSHZ2, EVI2A, BRSK2, MAGI2, GPAT3, PAQR5, SCPEP1, CBR3, TMEM8B, BBOX1, SIGLEC5, NTNG2, SOCS2, IL23R, DPYSL3, CMBL, DSEL, MDFI, UFSP1, BBX, MT1G, CDA, GRHL1, MST1, TNFRSF10B, HUNK, CDHR1, NRP2, TUBA4B, CCR5, LY96, SLA2, ATP10A, TLR8, FHL3, GBP1, CAT, CLTRN, FAM9B, SGMS2, NIPAL4, TBL1X, ATP6V1G2, BRCA2, ITGA2B, PRSS57, IZUMO1, RGS4, TAS2R41, CEP112, HCN4, GPRASP3, CD300A, PRAM1, KRT18, RXRG, ZC2HC1C, PARP11, FPR3, TMT1A, ANKRD34B, PLEKHM3, ANKDD1A, KLHL25, NPHS2, CARMIL1, UBAP1L, CCKBR, SLC14A2, PHLDA3, PHKA2, ZNF19, RASGEF1B, FGFR2, HTR1F, BMERB1, DACH1, EDDM13, GHRL, PABPC1L, TREML4, KCNN3, GET4, CYSTM1, ARAP2, EFEMP1, GATD3, HTR2B, LDLRAD3, IL22RA2, PPM1M, ACSS1, TTC9, TMSB4X, CRYBG2, GNAI1, MT2A, PARP3, GPAM, IQCN, KCNH7, PHB2, LONRF1, DENND2A, TRIM6, ZNF334, NANOS3, TBC1D7, MAFA, LYPD6B, WBP2NL, AVIL, OTOF, TAS1R3, LDLRAD4, MYOM2, GLIPR2, TP63, BTN3A1, TMC8, ZSWIM7, SP140, JAG1, SH2D3C, SLC25A4, SLC60A1, LGMN, NHLRC4, PPP1R1B, FOSB, TLR3, MUC12, FCGR3A, KRT8, DNAJC12, CDC25B, SNAP25, SDHAF3, GALC, FHIT, LRRK2, PKM, CELA1, POMZP3, FOXO1, KLF1, WNT5B, CD68, HGF, DDIT4L, CLEC12B, CDKL5, DNAJC30, RALGAPA2, ACTA2, SRGAP1, BORCS6, PLEKHA1, POLR1H, DCDC1, PITPNC1, SGK1, MEIS3, NCF1, FAM107B, MYO1G, HMGCS1, NRCAM, FDFT1, NR3C2, SLC25A13, PADI4, ONECUT2, STXBP1, CLEC2D, KLRG1, CD177, FDXR, ESRRB, NKAIN2, TMEM14C, GLIPR1, AP1G2, ZIC1, ZSWIM4, RHOD, SH3RF2, ADAMDEC1, REPS2, LDLR, LYRM9, GAS7, FHIP1A, FOXA1, TGM5, DLL1, SMIM12, AMACR, AIF1, PRDM16, SGMS1, NDRG1, VEGFA, NHLRC3, FIS1, PSAP, PTH2R, KRT80, CFAP69, SLC5A5, HTR7, PORCN, SLC12A8, PLA2G4A, TBC1D10A, FHDC1, TNFSF10, ZFYVE28, RIMOC1, DNAH11, NOMO2, MLF2, ADA2, PLAAT3, HTRA3, DMRT3, PSTPIP2, TRIM39, HFE, RASAL3, SMC1B, PRR7, SHF, CHRFAM7A, PDIK1L, ETS2, PTPN22, ASCL2, VSTM2L, MYO5B, PHF24, MYH6, AHR, C4BPA, KCNG2, NANOG, CXCL3, LYPD3, LOXL1, TLR7, CDIP1, SCAND3, CCL4L2, ZNHIT1, METRNL, SRGN, AMDHD1, NLRP1, KCNF1, SLC29A2, TTC39A, RYR3, SRPX, IRF4, ARNT2, PMP22, ZSCAN9, ADAM23, MED9, CDKN1C, MUC20, SCD5, SIGLEC12, SULF2, CAMSAP3, RASL10B, HCK, SERPINB1, HSPA1A, ATP2A1, CXCR4, PRRT4, CLIP2, ADAMTS10, CYP2D7, CLEC4A, PRR29, ZKSCAN8, B3GNT8, UBASH3B, DYRK4, HOMER3, TSPOAP1, LRRC25, ST6GALNAC2, MPPED1, CCR7, TOM1L2, CAMP, NECAP1, PLPPR2, TOP1MT, DTNBP1, KDM7A, CEACAM4, NWD1, DISP3, SASH3, MCTP2, SPATC1, RIN2, ARK2C, ABTB1, CLDN15, KLHL24, MISP3, PLCB1, S1PR4, DGKK, CEBPE, PLXNB3, PTAFR, APOBEC3H, TMTC2, KRT81, SDCBP2, HDAC7, ACOX2, SLC4A3, CASK, GALNT10, DUSP16, FAM50B, TUBA1A, NSFL1C, TNF, DENND2B, RAB3IP, GLI2, TNFAIP8, TMEM25, VNN1, KRT23, WNT5A, ESRRG, TPST1, KCNAB3, HPGD, NFKBID, CLC, FRMPD4, VWA5A, CHST7, CLEC17A, SLCO2B1, CUX2, C12orf76, EGLN3, RIC3, RAPGEF2, RRAGB, MCC, ZNF165, SEC23B, TTN, RASGRP1, SLC24A3, MDK, RABAC1, H3C8, FGFBP3, PGF, ITGA3, ZBTB16, RDH16, TRIM38, ZDHHC2, SCIMP, CCR10, CHST13, SLC8B1, CAVIN3, CACNA2D4, HLA-DQA2, UBE2L6, LRRC10B, MFGE8, GRPR, IFTAP, IER3, CYSRT1, ARF3, CLDN12, PAIP2B, C12orf75, P2RX7, CD83, LBH, HOXB7, TRIM7, MED31, PRDM8, ENO2, EPS8L2, KCNK13, PLIN5, CALCB, EMID1, PRUNE2, CD9, LLGL1, BTG1, HEATR5A, ZC2HC1A, DPF1, SEMA4F, GFI1B, SLC39A10, ANKRD33B, SLCO4C1, SERPINI1, FASTKD3, FER, CYB5D2, BSPRY, SKAP1, GPA33, FCRL5, ELL2, EIF4H, OLFML2A, ITGB7, GLRX, CACNA1F, TCP11L2, GGT5, SOCS1, CD180, CFAP20DC, GALNT14, ADHFE1, SIGLEC15, KIF5C, FCER2, TWIST2, ACRBP, TMEM243, SRD5A1, JDP2, TBXAS1, PPEF1, TFRC, NDUFA9, CHP1, PNOC, SEL1L2, CALN1, PILRA, GSAP, RSPO2, LGALS3, RNASE6, COL6A3, SLC18B1, SUN1, ATP8A2, TRAF1, COL1A1, HLA-C, MOK, CD74, CACNB1, CLMB, HOXA7, PATJ, ANKH, KLHDC7B, GBP2, OLIG1, PPL, SAT1, FCGR2B, EPHB2, SIRPB2, SCNN1A, KCNJ2, COL5A1, BAIAP3, STAP1, MAMDC2, REELD1, SGSH, CIB2, PCDHGB3, CHPF, SLC16A13, EVA1B, LOXL4, SLC12A5, PEMT, GABRR1, CD44, TLR10, TPPP, ADAM33, CA11, MPDU1, MN1, ARC, MOV10L1, MYOF, MVK, THEMIS2, ITGAL, ABHD4, GPR15LG, BTLA, EEPD1, FAM194C, C1QC, HMSD, LIPG, AK7, DES, MYH7B, FBLN1, FOLR3, DRAM1, CXCL10, ACOD1, DHRS7, JAKMIP2, KLHL5, CIITA, RAC3, UBE2D1, ISYNA1, PDE1C, S100A12, LBX2, CLMP, RNF24, FKBP10, ETV2, MCUB, LY6E, SFRP5, TMEM238, SLC37A2, NSUN5, GDF7, RIMKLB, H2AC11, TNFSF13, OLFML2B, CYP2D6, TRIM22, PEAR1, COL23A1, MYH15, PHETA2, ICAM5, USP27X, CDC42EP4, TMEM63C, DTX4, ARHGEF6, SYNE4, TRIM5, MRC1, LILRA5, S100A10, ZDHHC19, LRIT3, TENM4, GOLPH3, MUC13, FOXH1, NLRC4, MYO1B, CC2D2B, ZNF774, CDRT4, RGL4, RAB40AL, BCL2A1, RNASEK, ERAP2, PIP5K1A, MAFB, S100A3, CLEC2B, BAZ2B, KCND1, PITPNM3, GPR35, HLA-DMB, GPR27, ANXA2, PACSIN3, GABARAP, NXF3, ZDHHC11, IL2RG, ENPP2, ZNF487, CHST12, ZNF703, CCDC69, PAK1IP1, FAM180B, CYSLTR2, CHST15, LRFN1, SLC1A3, NPW, SPNS3, CD8A, TLR4, SIRT5, WFS1, TPSB2, CLEC5A, ARL4C, CA5B, SLC29A4, GIMAP4, COL1A2, PKIG, HS3ST1, LY86, ZNF358, OCSTAMP, PXN, ALAS1, EBF4, ARHGAP24, HTRA1, RHBDD2, MT1M, ELFN1, FRMD3, C1RL, TBC1D3L, TMEM273, TMEM176A, ADRB2, MVD, RAB20, FBXL16, ADAMTS3, KDM6B, TREML2, LASP1NB, CNTNAP1, ELOVL6, JPH1, ICAM4, GYG1, TMEM102, SAMSN1, TRIM26, TMOD2, YBX2, RPH3AL, CYBB, NDRG2, CD80, ARHGEF40, LILRB3, IRGM, INHBA, TBX6, LPAR6, JAZF1, ICAM2, NFKBIZ, NAGK, RETSAT, HIP1, SEMA6B, KIT, SLC9A7, PLPP1, DUSP1, ARSG, GPR34, TVP23B, TSHZ3, PCSK5, MAGEF1, KAT6B, CXCR1, TBC1D2, B4GALT4, DACT1, VSIR, MAGI1, ALG1L2, SPOCK1, SLC51A, OVOL1, PLA2G4D, TP53INP1, CEACAM3, ROPN1L, WFDC1, FCMR, RASD1, LILRA6, SCGB3A1, LRP2BP, AKR1C2, C3AR1, SLC25A40, SLC35E4, TMEM236, CLEC4C, FLT1, ZNF558, THBS1, CHD3, SLC26A11, KLF2, APOLD1, CHRNA7, CMKLR1, TCP10L, LY6K, LCT, MMP8, ADA, SPDYE18, SLC9A3, CD79B, CFAP92, ACSS2, ALDH3A2, EMD, RBKS, APOBEC3B, FCAR, MS4A4E, FCRLA, MT1H, HS6ST1, TRMT9B, NKAPL, BET1, ING4, LCN12, CYP4F3, FLRT3, RNF227, SEZ6L, ANKRD13A, IFT57, THNSL2, TKFC, ARRB2, NMNAT3, HOXC6, SPEG, PLPP4, CDC42BPG, MSMO1, SOHLH2, PRAC2, HLA-DMA, GUCY2D, CD226, PNKD, TSKS, MT-ND6, LMTK3, APBB2, C17orf100, SV2B

Column: 12864_2025_11415_MOESM11_ESM.xlsx-NOMO-1_comparisons-OVERLAP_Increasing_in_NOMO-1_in_all_comparisons
Genes (947): ETNK2, RGL4, CRISPLD2, TPST1, ARMCX2, CLU, SMC1B, GBP2, TTC39A, IRF6, DNAJC30, TNXB, IQCN, AREG, PPL, AEBP1, C19orf38, DDO, GLIPR2, KRT8, MYO1B, KRT81, GPX3, FBP1, OLR1, NPR2, LILRA6, BEX1, MPP7, HOMER2, KIAA1755, LGALS9B, ANXA8L1, FOXC1, NMNAT3, DLGAP3, PRLR, GASK1B, HAVCR2, SEZ6L, MPL, ADAMTS10, TINAGL1, MDK, HP, SAMD11, FUT6, LRRK2, SH2D3C, EHD3, MYH16, DYNC1I1, SPP1, H3C8, ADGRL2, STK33, CMBL, ACTA2, STAC2, OMG, TNNC2, DRAM1, CXCL16, TUNAR, CD177, GLYATL1, MAFB, NANOS3, SYNE2, LRIT3, ABLIM3, CES1, RAB27B, GRIN2B, TMEM176A, TMTC2, PCLO, CLDN15, ZNF219, HTRA1, MYBPHL, MTSS1, FLNB, TLE2, C1orf115, HCAR2, CLEC12A, FYB1, TRIM6, FIGNL2, SNCA, ZNF334, EFEMP1, TSPAN2, ZNF608, LBH, GGT7, TIAM1, PATJ, ZNF831, SLC1A3, SMAGP, PILRA, DMD, DEFB1, RNF208, CC2D2B, PLXDC1, RTN1, JAK3, MFAP4, PPP1R13B, PIK3R6, IFNLR1, LMO1, GLTP, SGMS2, C1QB, NSUN5, OLIG1, PELI3, HOXA7, UBASH3B, MARVELD2, SLC16A6, AZIN2, SH3BP4, CYB5R2, ADAMTS3, APOBEC3A, ERP27, FAM194C, VCAN, ANTXR2, KRT80, RGCC, ATP13A4, KIF13A, PRSS21, PPP1R1B, LY6K, KCNH7, PAK1, XKR5, DLEU7, SLCO2B1, GIMAP4, MGAM, CCDC141, ACY3, ALG1L2, CA8, KPNA7, PRUNE2, RASL11A, ALDH3A1, NXF3, SLC47A1, CD74, ORM1, AOC3, KCNF1, SMIM1, GABRB1, REPS2, MCTP2, MT1H, SERPINE2, TMEM92, BEX2, ATP6V1G2, ELFN1, GDA, FOXO6, HLA-DRA, FFAR2, DLG3, CD8A, RASSF6, EPCIP, WNT5A, SERPINI1, TTN, NKG7, ZDHHC19, CLTRN, GRAMD1C, CACNA1I, LKAAEAR1, COL25A1, KANK4, FGF9, GBP1, MSANTD1, TREML4, STYXL1, BDKRB2, UNC5CL, CR1L, C16orf96, ADAM19, SPINT2, MERTK, FAM186B, FCER2, HOXC4, PLA2G4F, RETN, LDLRAD4, RHCE, PADI2, RAB11FIP4, MISP3, PDE3A, MCF2L2, ARL5C, ASCL2, RIN3, ZC2HC1C, SMIM24, MMP8, SAMD12, NGEF, CLMP, MAGI2, SLC66A3, SERPINB10, ENTPD1, USP27X, RGMB, VIL1, DNAH11, NIPAL4, ARNT2, MCC, LGALS3, LOXL4, TNK2, ITGAM, HPGD, PRDM11, HLA-DRB5, DOCK9, PLIN5, HID1, FRK, GLB1L, CD86, SLC40A1, JAZF1, TAMALIN, EPHA1, EBF4, NME8, PARM1, KIF26B, C1QL4, SKAP1, PLEKHA1, MRC1, OR4C6, TRMT9B, ICAM3, AFAP1L2, FXYD6, ADCY2, BTLA, TP63, CCR10, HOMER3, JPH4, NOXA1, GDF7, ACBD7, HAPLN3, LBX2, ACOD1, ABTB3, HTRA4, CHRDL1, SLC25A4, FGR, WFDC1, RBP4, CALN1, TMEM8B, PLEKHA5, CEMIP, BACH2, SEMA3C, TNNI2, ARC, AKAP3, ORAI2, KCNN3, CLEC2B, DMRT3, TJP3, MCF2L, RHBDD2, GJB2, ATP6V0D2, TFCP2L1, BSPRY, DES, SYCE1L, ANKRD34B, TMEM236, ANKRD22, HLA-DQB2, CHMP4C, MT1M, CLIP2, RAVER2, MAPK10, GRPR, P2RY10, CREB3, SPATC1, IL22RA2, SIGLEC5, ADA2, HMSD, TBC1D2, SARM1, SP140, SYCE2, PDE1B, SLC52A1, PLXND1, PLPP4, MEGF9, KIT, CLMN, RAB40AL, ARK2C, CARMIL1, GAS2, EHD2, STEAP1, CERS4, HLA-DPB1, HLA-DPA1, MOK, KCNIP1, SHROOM3, FPR1, TNFRSF9, MYO1D, OR52K1, CADM1, BACE2, MFSD6, GPR158, FHDC1, RPL39L, PAQR5, CYP51A1, MYL11, MUC13, S100A3, GPR20, GPRIN3, SYTL3, AP3B2, HGF, IFI30, TENM4, ADAM33, CRYL1, LSP1, ASIC2, HLA-A, GPRASP2, DSP, CALD1, CD22, LYZ, BMX, TAS1R3, SMPDL3B, STKLD1, AGR2, TSPAN32, LDHD, ITGAD, GTF2IRD2, TMT1A, SYT6, TWIST2, ZNF703, SYNE1, IRAK2, CBR3, C6orf52, SNED1, PRKG2, OCLN, FPR2, FTCDNL1, LRRC10B, TXK, HOPX, C11orf21, SPINK2, SELENOP, ADGRE1, LRRC37B, MYOM2, NRCAM, HTR1F, BIRC7, SFRP5, ACSF2, DACT1, TUBA4B, HDGFL3, CLEC4A, NRP2, USP44, NR2F2, ARAP3, FLRT3, PLAAT1, TAL2, LILRB3, OFD1, RPGRIP1, LILRB2, SCNN1A, SPINT1, RASGRP4, TNFRSF12A, REM2, F12, TCEA3, MEIS3, TC2N, ACTR3C, TLR8, PLAAT4, MEP1A, CD109, SLC29A4, NLRC4, MYRF, TFAP2A, PLCB1, DLL1, CLEC9A, STEAP4, RASGEF1B, IL1RAPL2, SPAG16, SCPEP1, GLDN, LGALS9C, COL24A1, NOS1, WBP2NL, RDH16, ARAP2, DMC1, SLC30A4, CLEC7A, FCRLA, IGF1R, SCD5, TSHZ2, MFSD6L, UPK3B, KHDRBS3, PXN, REELD1, SLC8B1, PTPRH, JADE3, S100A12, LPAR3, MPO, ABCB11, SELL, SERPINB1, HOXC6, GADD45G, CYFIP2, PSTPIP2, P3H2, CDA, BIRC3, ALDH3A2, NPHS2, COL23A1, RNF112, PCBP3, OLFML2A, SPEG, SORCS2, ADPRHL1, CLCN1, VWA2, CBLN1, SMIM5, FABP7, NHSL2, FHIP1A, ADGRE3, HCN4, LYPD3, KRT31, IL18R1, S100A9, GPR15LG, LGMN, MPPED1, TNFSF10, RSPO2, SLC4A5, NKAIN2, GET4, CLEC5A, NOG, CEP112, GCNT2, KLF4, SGPP1, CACNA1C, HOXA6, CDHR2, MT2A, KBTBD12, MST1R, MACC1, PRDM16, P2RY13, SH3RF2, FGF19, RASD1, ZBTB16, DLX6, CAMSAP3, FAM180B, PCSK5, GPR34, PRAM1, ACOX2, ADORA1, FBXL16, LRRC75A, F13A1, LNX1, CELA1, ADAM8, DCHS2, PKD1L1, SLC14A2, ODAD1, TBC1D1, CPSF4L, CACHD1, PITPNM2, WFDC2, CPAMD8, PPEF1, COLEC12, C5AR1, SGK1, LCN12, EML6, VNN1, WNT5B, FAR2, CCL25, KCNE5, CXCR1, ISYNA1, TBL2, SCML1, FCRL5, AVIL, CLEC4F, TSLP, RFC2, MS4A4E, IL23R, GPAT2, CEACAM6, SNAP25, DYSF, ATP2B2, GHRL, EDDM13, GARIN1A, RIC3, GPR141, SAGE1, YBX2, KLF1, COL6A3, ZNF660, LY86, SMAD1, TDRD9, FCAR, ABLIM1, SH3TC1, ANKRD33B, LHPP, KLHDC7B, FBLN1, POU3F1, OVOL1, SH2D1A, HSD17B8, CD69, YPEL4, MAPK8IP2, ELL2, CAMP, SLC25A40, MXRA8, MFGE8, MELTF, SLC1A1, SLC35F1, EPHB2, KSR2, C1QC, RASGRF2, LMTK3, TSPAN13, DDIT4L, S100A8, BCO2, FCN1, AK8, SLC2A10, RGS4, CHST15, PLAG1, TMEM238, SLC10A2, GUCY2D, ESRRG, C4BPA, FKBP10, COL5A1, CLEC12B, MGLL, TGM2, GRIK5, RUFY4, LRRTM4, RAP1GAP, CHCHD7, SUCNR1, GPAT3, DPEP3, PSAP, CEACAM1, SHF, CDHR1, ADAMDEC1, PGM1, PTH2R, GPAM, TMEM175, CARD11, CFAP69, COL1A2, CDKN1C, GRAP2, GPRASP3, TMEM63C, ABCA13, LIPG, CD9, DLX5, KCNC4, FAM9B, CDC42BPG, GPA33, CIITA, FCGBP, RASD2, STARD10, MAMDC2, NSG1, TBC1D10C, GFI1B, CD300E, GALNT14, CCDC3, SYNGR1, N4BP3, LILRA5, MSR1, NPIPB6, ZCWPW1, CDK6, LRATD2, FCGR3A, DDR1, SSC4D, MPZL2, SMIM33, MSLN, GDPD3, DENND2A, TIMD4, NFAM1, MORN3, GLI2, HACD1, STAMBPL1, THEMIS2, NUAK2, ASB2, CFAP92, MYH7B, MAP3K9, PTAFR, PHF24, MAS1, CEACAM3, DCDC1, CD52, GOLGA7B, RASGRP3, ZDBF2, GPC4, SHOX, CCR7, SLC5A5, ATP2A1, FPR3, SLC18B1, CXCL10, GJB6, GTF2IRD2B, SLC22A13, ST6GALNAC2, ANKRD55, KCNK13, IFT57, KLRF1, CACNA1F, PLAC8, TMEM220, AK7, IL31RA, AOAH, ARHGAP24, MT1F, NFIA, BPI, TMC4, CYSTM1, BAMBI, ADRA2C, GPM6B, PLXNA2, JPH1, PLA2G4D, CA11, FOXH1, CD14, CEBPE, JAKMIP2, ITGA3, SCGB3A1, IGSF3, PADI4, CLEC2A, FRMD3, HLA-DMB, PLA2G7, HOXA5, NTM, CARMIL2, OLIG2, TSKS, SYT17, PPP1R26, SEL1L2, FAM163A, XDH, RXRG, CLEC17A, RIPOR2, FZD2, MB21D2, HTRA3, PPARGC1A, RYR3, CCKBR, SEMA6B, SLFN5, PTPN13, IGSF6, HOXA4, VSTM2L, VNN2, SRD5A1, CLDN1, HHLA2, TMEM243, SLC9A3, GRIK1, NOTUM, HMGCS1, HLA-DOA, SIGLEC15, ZP3, IVL, DLGAP1, HLA-DQA1, PKNOX2, HK3, CACNB1, NHLRC3, ADHFE1, APOBEC3B, WFS1, TTC9, HLA-DQA2, CD200R1, CD79B, HNF4A, SMPDL3A, DPEP2, DGKK, KCND1, KIAA0513, SLC47A2, MYO5B, CLEC4C, SEM1, VWA5A, KRT86, PALM, BCL2A1, THBS1, RIMKLB, UBE2L6, PXYLP1, AP1G2, TMEM132B, CNTNAP1, SERINC2, CYS1, TLR10, MYH15, EPCAM, KRT18, SLC51A, PSD, PDE1C, TCN2, NOMO2, CDCP1, ZBTB7C, NUP62CL, GPRC5C, PTPN20, SEMA4F, RCC1L, GZMA, FBLN2, SLC16A14, TMEM273, RHOD, PKIG, PRDM8, ANKH, TTC22, CFAP20DC, RAPH1, CLNK, LTK, GABRA4, MDFI, IL1A, PM20D1, MN1, TRIO, CMKLR1, PENK, SLAMF7, FAM20A, CD300LB, HSBP1L1, PLPP3, DEFA4, RASGRP1, FBLN5, SLCO4C1, SIGLEC9, KIAA1217, PLBD1, LYRM9, SLC26A8, GNAI1, ZG16B, EXPH5, BRSK2, MEIG1, NAV1, TET2, FOXO1, HOXA3, GLT1D1, DEFA6, JUP, NANOG, IL2RG, SLC7A8, CR1, IL18RAP, CELSR3, THNSL2, BEND5, GALE, CAT, FOLR3, FHOD3, OTOF, ANGPT4, CRYBG2, ORM2, LY96, BAIAP2L1, KCNJ2, MAFA, TLR3, CLDN9, SLC60A1, ADAM28, VSTM1, CDC42EP4, HLA-DMA, KL, CCDC68, SRMS, AIM2, TRIM71, PEAR1
